Gene lists read by software from the paper's tables and supplementary files (Rummagene). Names were converted to human gene symbols, whatever the organism studied; row order is not kept.

Genes (5): ATP1B3 B2M CD81 CD9 PLK1
Column: 41467_2025_67201_MOESM1_ESM.pdf-3-Gene

Paper: PMC12804943
